Source: Rummagene, which extracts columns of genes from supplementary tables. Genes are given as human symbols even where the study used another organism, and not in the table's order.

Genes (63): EGR1 IFITM2 CCL5 CD300A HLA-C CD58 RUNX3 CXCR4 PRF1 TGFB1 TIGIT IL32 GZMA CD99 GNLY ARL4C KLRD1 APOBEC3G B2M GZMH GNG2 KIR2DL3 LEF1 S100A10 CD3E BACH2 DUSP2 CCR7 SELL GZMM RPS23 ITGB1 IRF1 CALM1 LTB PDE4D FOXP1 ADGRE5 CD55 TXNIP TBX21 ITGB2 LAG3 PIK3IP1 JUN FCGR3A ANXA1 CX3CR1 NPM1 RPL28 TCF7 CST7 RPS12 PIK3R1 CD63 NKG7 RPL9 HLA-DPA1 RPLP1 IFITM1 LGALS1 IL7R GZMB
Column: Table_2.docx-0-Gene
Caption: 1D . A description of each DGE in accordance with GeneCards® is provided in **Table S2**  Click here for additional data file

Genes (5): IL7R CD4 FUT4 CD69 KLRC2
Column: Table_1.docx-0-B1_FITC
Caption: PBMCs were collected for analysis. The flow cytometry antibody panels used are shown in **Supplementary Table 1**  Click here for additional data file

Genes (6): CD27 CD33 CD4 NCR3 SELL KLRK1
Column: Table_1.docx-0-B2_PE
Caption: PBMCs were collected for analysis. The flow cytometry antibody panels used are shown in **Supplementary Table 1**  Click here for additional data file

Paper: PMC10109447
